Paper: PMC10134362 (part 2 of 2)
Source: Rummagene, which extracts columns of genes from supplementary tables. Genes are given as human symbols even where the study used another organism, and not in the table's order.

Column: CAM4-12-8452-s004.xlsx-Venny-325_in_Cis_KO_up_and_Cis_WT_up
Caption: (Cis_KO_up) and 1348 downregulated genes (Cis_KO_down) in Cis_KO compared with KO (Figure 5C,D; Table **S2**)  Table S2  Click here for additional data file
Genes (311): MRPS15, ABLIM3, IFT122, RAB11FIP4, CHST14, STK36, TACC3, FDPS, MVK, FPGT, R3HCC1, PLEKHH2, TUBB4A, SRSF4, IDI1, TRMT2B, SRSF3, ESS2, ZNF414, ALPL, CDCA2, HSPA8, SACK1D, PCYT2, MAP1A, MYO10, SEMA4G, TNFRSF11A, CXCR4, STARD4, GPR55, BCHE, TCTN2, DUSP18, SCPEP1, GPRIN3, EFTUD2, SLC7A8, CTSC, BCAR1, HSP90AA1, ARMC2, NREP, TENM4, HFE, MZF1, SEPTIN4, CCDC9B, TBCD, LRRIQ1, PLXNB2, MSMO1, MAGED1, NOL12, CCNB2, DHCR7, STAC2, CDK5, COL17A1, NF2, WDR90, PRR11, ZNF775, MAPKBP1, EMC10, ITGAX, CAMK2G, LDB2, DARS2, SNX33, TRAF7, GABRD, EIF4B, WNK4, SPTB, TMEM191B, IQGAP2, EIF3L, TIPE1, RNF26, ODAD2, PTDSS1, PHEX, FDXR, ACAT2, SNRPA1, HARS1, OLFML3, MVD, GATM, LRFN3, MAP4K4, PSMD3, HSPG2, SKP2, TTC12, APLN, ACAD9, PCIF1, SNAPIN, VDAC1, MNS1, SAMD15, KIF18B, PTX3, JAKMIP2, SNRNP70, BCL2L1, CES2, FEV, LOXL1, NUDT2, FLRT3, SPC24, WWTR1, FAM110A, CCN2, REEP2, ITGA10, CTDSPL, ASTN1, SURF2, TOP2B, HNRNPA1, PPP2R5D, IFT22, ANGPT2, GSTM4, CYB5R2, SRPX, PLS3, VASH2, JPH2, SH3PXD2A, HOXB6, TNFRSF11B, ALDH1L1, EEF2, MOK, MSN, B4GAT1, VIM, CAPN2, STN1, ACTG1, ARHGAP24, LCTL, HOXB13, SHC1, SLC37A4, SH3TC2, FDXACB1, PDZD4, HMGCS1, DYNC2I1, CIMIP2C, EPHA4, SUOX, DHCR24, CFAP46, SPATA7, HOPX, PSMC1, SH3BP5L, SLC25A5, PRKCSH, LIG1, PAK4, ERG28, GNPAT, RGCC, DYNC2I2, CAT, CSNK1G2, DGLUCY, PDE7B, TPGS1, PHTF1, LRRC45, FOXA2, NCOR2, HNRNPA1L3, EPHB1, HAS2, SART1, PDZD2, TUBB6, NUCB1, NCAPD2, ALDOC, CCNA1, FADS2, BPGM, SERTM1, MAP3K11, COQ3, CCDC106, B3GALT5, NTRK2, TRIM16, TECR, SASH1, BRINP2, CEP131, RASL12, DPYSL4, SPINT1, PSMD1, SNPH, STC1, KIAA1755, IDH1, NUAK2, XKR8, SALL2, ACACB, PIF1, PECR, CCNI, FCHO1, BRD3OS, CCNB1, ACTN4, PIR, KIF20A, SCD, ARHGDIB, FAM81A, SNRPA, HNRNPA3, SRRT, ABHD17A, TERT, PHLDB1, HSD17B2, LPCAT4, GAS2L1, TMEM37, MPND, EHD3, VASH1, GM2A, EI24, IFT70A, FSIP1, AP4M1, PYM1, VANGL2, ACLY, TM4SF1, LRATD1, RRP36, XDH, RFX8, CYTL1, GASK1A, KLHL4, FBLN5, FRMD5, CCDC74A, FLT4, NFE2L3, NPAS2, CIB2, SMARCA1, PRXL2A, NIPSNAP1, ADCK2, GYG2, HIRA, PRSS12, SHROOM2, RBM14, SPP1, LPIN1, ANXA6, FDFT1, RHOJ, HJURP, RASSF4, SCUBE3, SORD, TNFRSF19, QARS1, DLGAP5, PRDM1, RPL4, CLPB, MGST2, HDGFL2, HSD17B7, SOX9, CRTAP, DNAH11, UBXN8, OGDHL, PCOLCE, NSDHL, METTL9, TMEM171, KIF9, PTPRA, DMAP1, C15orf62, MT-ND5, MBTPS1, SQOR, INSIG1, NEURL1B, GPR162, NT5DC1

Column: CAM4-12-8452-s004.xlsx-Venny-896_in_Cis_WT_up
Caption: (Cis_KO_up) and 1348 downregulated genes (Cis_KO_down) in Cis_KO compared with KO (Figure 5C,D; Table **S2**)  Table S2  Click here for additional data file
Genes (855): NECTIN2, ECI2, IQCE, RPS28, DLG4, ITGB4, PAMR1, GNG2, EPB41L1, SEMA3F, ZFYVE21, SLC29A2, USB1, EHBP1L1, SLC18B1, VAT1L, CFAP36, STING1, D2HGDH, RGS9, TSPAN15, TBX6, MAP2K2, CNTROB, SYT17, KRT15, FOS, CAVIN3, VPS51, ADA, GPER1, COL9A2, NIBAN2, MPST, NDRG2, SPAG4, FBLIM1, USF2, NARF, TBC1D8, KRT6B, CAPN12, RPL7A, MYL9, SOX4, ENO2, CITED4, GPR132, ZP1, NIT1, SNX14, PLCD1, GOLGA7B, DUSP15, SNX21, TRIM6, DEF6, MLF1, PEX11B, NRGN, FBXO32, SAMM50, PNKP, PAEP, SHF, CETN2, CCDC102A, SRI, GPI, GFOD2, ANTXR2, ENG, ADAMTS7, POLL, SLC44A2, MRPL14, MRPS28, SRGN, NPTX1, CREG2, ITM2C, PRICKLE2, TM4SF18, MAP1S, CPAMD8, CORO1B, RAC2, ANKRD13D, LCP1, FAAP100, CPQ, PLBD1, CCDC24, TBC1D17, CDK5R2, CCDC74B, DDX54, SNCA, ZDHHC1, ITGA11, PIP4P2, CAPN5, SEPTIN5, TAGLN3, GRB14, ENTPD8, SLC16A13, DBNDD1, RNF207, C1QTNF6, PIANP, PLA2R1, RPL3, RTEL1, FXYD6, LRRC27, CACNG7, AMPD2, KCNJ4, MT-CO2, RPS6, WDR13, TIE1, HSPA2, POMGNT1, MSX1, FBXO2, SRD5A3, PPARG, DHX32, ERG, SORBS2, IKBKE, PLD1, TKFC, CFAP54, PDLIM2, CD99L2, EMILIN3, ANO10, SH3GLB2, RHBDF2, PLD2, PKIG, DEPP1, UBASH3B, PDE4B, MOSPD3, ARHGEF25, SSH3, ABHD11, SULF2, DNTTIP1, CACNB3, THBS1, SPACA6, DSCC1, MYADM, CSGALNACT1, ROGDI, ASAP3, NELFB, SLC67A1, ACADS, CIB1, ADAM33, LIPG, ART3, POU2F2, PKP3, OSCP1, TIMP3, APOBEC3F, ALKBH7, PTH1R, FBXL8, ZC3H12A, MICAL1, RABEP2, SKAP1, SLC1A7, VWA1, ATP5F1A, BTF3, AHCY, NES, DRC10, LZTS2, FZD1, TNFRSF21, UNC45A, SERINC2, RPL6, PGGHG, MMAB, GJA1, RNASET2, ENKD1, MZT2A, HMG20B, PORCN, NUDT18, SLC33A2, TMEM129, KRT75, KANK3, SFXN3, HDAC7, GYS1, ANGPTL2, PLCB3, CHRD, PLIN3, PRAG1, CCDC34, TNS1, SPATA20, LGALS3BP, LRRC4B, TRPT1, ITGA5, EHD2, ASB9, EFR3B, MXD4, PLAC8, SH3KBP1, CAPN1, WNT7A, TMEM74B, DUSP6, BTBD19, ASIC1, IDH2, ISG20, OLFML2B, P4HA2, CFAP20DC, VOPP1, LDOC1, PDGFB, CPA4, TMEM141, HDAC11, SLC12A7, SNX17, INO80C, CTHRC1, MICAL2, DALRD3, DACT1, ARHGEF39, NMB, LAYN, TGM2, CDK18, CFAP45, NKAP, EXOC3, TNFRSF25, WFDC3, APOBEC3G, RABGGTA, VASP, GPX7, USP5, MTG1, GALK1, LRRC8A, TMEM158, RCAN3, GALNT12, PLAUR, GSTM1, SERPIND1, MVP, STK16, ZNF32, PPFIA4, COLEC12, COL6A2, SLC29A4, RTKN, FERMT1, CTNNBIP1, GAMT, MCRS1, PGF, FBXL19, DNAAF11, FUZ, SIPA1, RPL17, STEAP3, ALDOA, SLC66A3, ACAA2, PIDD1, TMEM223, HIVEP3, JUP, OXTR, HR, DUSP5, SLC16A5, CAMK2B, BCL2L12, HYAL2, PLOD1, TUBB2B, CHMP2A, PLEK2, IGFBP5, MCF2L, PRR7, RPL14, MLF2, ARHGEF1, PLEKHG4B, NRP2, MYL6B, TPST1, TMEM163, CACNG6, EML3, TMSB4X, NQO1, SPATA31H1, IL7R, DNAAF5, EPHB6, NOP53, ACTC1, GLYCTK, ACOX2, ING2, FAM43A, EMILIN1, IFIT1, PAOX, C8orf58, SPG21, MAPKAP1, SCRN2, FUT8, CA12, TINAGL1, CORO2A, ADGRG1, AKAP12, CCDC40, PREX1, LDHA, FBXO36, MDH1B, KRT8, UGT3A2, DEPTOR, ZBBX, SLC27A1, EML2, GBE1, CCNF, SGSM2, TCF25, CPNE1, BGN, TGFB1, DBN1, TEAD2, ABTB1, OXA1L, TMEM150C, TNS2, FCSK, TOP1MT, RIN1, FN1, MT-ATP6, STK11IP, TNS3, PSME3IP1, SH3TC1, FBXO24, UNC93B1, SDCCAG8, TUBA1A, PSKH1, IER2, LARGE2, DGKG, WFDC10B, PFKL, CNIH2, REXO5, ITGB3, CNGA1, RPL15, DRC4, SCG2, SIGIRR, GAA, SMTN, SEMA7A, TGFB1I1, TMEM107, TROAP, BEX3, SNCB, SFRP1, RNF208, DCPS, TBXAS1, MOB3A, BIN1, LAPTM5, SLC8B1, RPS14, AURKAIP1, DEPDC1B, ANGPTL4, GLT8D1, CXCL11, SCARA3, GALNT10, TFB1M, DBI, FES, SLIRP, CSF3, NSMCE1, NUDT8, CRIP2, PSRC1, MRC2, CRYZ, TMEM53, SPOCD1, CXCL14, CCDC191, PLEKHG5, RHNO1, B3GNT7, DOK1, NPHP4, CASP6, WIPI2, CD93, SLCO2A1, MED25, STRA6, SEMA3A, BCL7C, RHOF, TMEM45A, PLAT, BCL10, RASSF2, MARCHF2, IDH3G, RARG, NDUFB7, GRAMD1A, SSBP3, SDHB, VMP1, STX10, MRPS27, ASGR1, NUDT22, SDC1, IFT88, RUFY4, MANSC1, KCNH3, LOXL3, LMTK3, COQ2, SLC45A3, GLB1L, NETO2, TMEM161A, PRKD2, MAP4K2, TRMT2A, F11R, KCNN4, COQ8B, RTL8C, PFKFB4, TBXA2R, PIERCE1, BEND5, SCUBE1, PBXIP1, IFITM3, TNNT1, NTSR1, MILR1, KIRREL2, SEMA4B, COXFA4L3, PROCR, RAP2B, PFN1, RGS10, EFEMP1, CCDC167, RAB38, NGEF, TMEM120A, PLEKHD1, GSTA4, SPATC1L, HHEX, BZW2, HNRNPA2B1, GIPC3, TMEM8B, A2M, CYTH2, RGS4, HOXB8, APOBEC3C, DAPK2, EGR3, ARHGEF40, SHANK1, TMEM101, SIGLEC15, THBS4, ARMC9, ALAS1, RTN4IP1, CDH15, NLGN2, MATCAP1, TRPM4, NDRG4, HDGF, ZNF860, CYTH4, FAM20C, SLC25A1, NAP1L1, RPL18, IFI6, PHKB, NKD2, STK25, ITGB5, SLC26A6, HSPB1, CDC20, MMP10, INHBA, TRADD, IFI44, SMARCAL1, NTRK1, TMC1, HEYL, MMP9, COL4A2, GTF2E2, ITGA3, TP53I11, TCIRG1, BCKDK, CLU, FKBP10, NOL3, THAP4, ADAMTS15, RHPN1, NDUFV1, PLTP, ERF, SH3BP1, TMEM145, LFNG, SRSF7, PPM1J, TMEM121, KRT19, PECAM1, FHOD3, ACTB, PIMREG, PLEKHA4, KCTD17, ARF5, SLC2A4RG, UNC119, RPL23A, NOVA2, PYCR3, OASL, PCSK4, P2RX6, MT-ND2, EBP, ANAPC15, ANPEP, PRKCG, PLXNB3, MAP3K6, GRHPR, TCTN1, CD82, TRAF3IP2, CUL4B, CLSTN3, PYCARD, C19orf81, SHKBP1, MAPK3, APLP2, MMP1, NME4, HDAC5, WDR54, TOR4A, ATP13A2, ZNF692, GDPD5, NFATC4, IMP3, ARPC1B, HNRNPDL, SFN, RPL27A, SYTL2, TSC22D4, CMTM7, PAFAH1B3, EGR1, PTRHD1, TRPA1, COL13A1, SQLE, SLC20A1, DDX41, TMC6, RAP1GAP, F2RL2, CLIP2, PODXL2, NFS1, TMEM255A, KLF14, TMEM256, MYO18A, OBSL1, ZMYM3, PDHB, CDC25C, SUSD4, MLLT11, PAPLN, SLC25A10, GMIP, B4GALNT4, SNRK, EEF1A2, SARS2, TNFRSF1A, SH2D2A, MARCHF4, PHETA1, ARL4C, CPNE5, EFEMP2, SH2B3, VIPR1, TXN2, SHPK, CCDC184, PDLIM4, XRCC1, HAPLN3, DIPK1B, EPS8L2, C3orf18, PEX7, ARVCF, IL10RA, EGFL7, APOBEC3D, COL4A1, COL9A3, ZDHHC12, MPP4, PRSS23, SEMA4F, PDZD7, PCCB, DNMT3B, APEH, NUBPL, GPS1, SUCLG2, CDC42EP2, BNIP3, HEATR3, CYP11A1, DPCD, TSKU, CRLF1, TMEM98, DYNC2LI1, MAPKAPK3, BTN2A2, RTN2, GNAI2, ACSS2, NTHL1, PLAU, SLC14A1, ZFP36L1, RGS14, MED22, MYEOV, PHYHIP, MEAK7, NACAD, INTS1, NRN1, TLE6, MATK, SMPD2, ADAM19, LOXL2, SLC75A1, POLG, PPP1R16A, NET1, UCP2, ARFRP1, NPC2, GBGT1, PLK1, FANK1, FSCN1, HAS3, ANO1, IL1B, GPR160, QTRT1, FBXL2, ADAMTS14, ANKZF1, HLA-DRB1, CCDC61, TUBB4B, FBXO44, GLMP, STMN3, MFAP2, SPATA2L, HK1, ACBD4, CDK10, PLLP, PCDHGA12, GHDC, TP53, BTN3A2, SERTAD1, KIF3C, LRFN5, TRIB2, PHB2, CACYBP, COL6A1, TEDC1, CAPNS1, MMP2, PWWP3A, ZNF467, BAD, BAALC, HMGN1, KLHDC9, ITPKB, SKIC8, IFIT2, HIC1, RPS9, SUFU, CENPA, CCL2, DNASE1L1, PRSS3, APOBEC3B, XPNPEP1, WNT5B, SCP2, ATP8B3, FHOD1, DENND2A, SERGEF, SLC4A3, LRP10, ANAPC4, ULK4, ECM1, FAM50B, IGFBP3, NPR2, PGK1, ITGB8, RPL19, VARS1, SLC22A31, SLC16A3, SERPINE1, ACTR1A, ADORA1, EFHD2, C2CD4C, GSAP, AEBP1, PODN, PRX, ARHGEF3, ATG16L2, IFT81, ISYNA1, NDRG1, SLC2A6, KATNB1, ABTB3, TAL1, PIK3R6, CCDC87, MMP14, PMEPA1, DLG3, FGFR4, RPL7, CDKN3, MAOB, DDX60, NOTCH3, LIPA, ABI3, HAUS4, KCNAB3, UBXN11, TRAM1L1, SLC12A8, TYMP, PGAM1, TGFBI

Column: CAM4-12-8452-s004.xlsx-Venny-927_in_Cis_KO_down
Caption: (Cis_KO_up) and 1348 downregulated genes (Cis_KO_down) in Cis_KO compared with KO (Figure 5C,D; Table **S2**)  Table S2  Click here for additional data file
Genes (807): RBP4, OVOL1, MATN1, DACT1, ESX1, SMIM30, SMIM3, BTG1, TCP11L2, FTL, ZFAND2A, H2AC8, STEAP2, ELOVL7, RAB40A, H2AC20, PIM3, HLA-B, BDKRB2, FHDC1, ARC, BHLHE40, FLNB, GGACT, DYSF, LIF, CARNS1, MIB2, MEIS3, JUNB, PJVK, SPRR2D, EFNB1, SYNPO2, RUNX1, GADD45A, MSRA, C1D, LACC1, ZBTB46, C11orf87, LOC102724428, TTC33, COL5A2, NECAB1, PDK1, ZSWIM8, PRR18, SGTB, CD55, CREB3L1, TUBAL3, LEKR1, SLC34A3, CERCAM, CCDC122, TIGD7, HSD11B1L, OSMR, CGB7, KIF21B, DDIT4, NEURL1, ACVRL1, SLC35D3, OPTN, TIE1, IL32, EEF1AKMT3, EDNRA, COL6A3, DCAF10, RIOK3, CACNA1A, TRIM7, TMEM150A, EBF4, MALT1, LYPLA1, SLC16A3, SLC22A4, IRX5, PWWP2B, SYP, FOXC1, RP9, NOTUM, LRRC66, WDR81, PPP1R3B, ZSWIM4, CGB2, ELMOD1, H3C15, ANKRD55, ELFN1, PRKAR1B, YRDC, POC1B, SDC4, HLA-E, RUNDC3A, ESM1, WAS, CHST15, GRIA3, TMEM242, PCDH7, CD24, CCBE1, TDRD6, CHRNA9, CHM, DMC1, SIRT4, PTPRE, VGF, SHH, JAM2, UNC5A, HRH1, HEPHL1, TMEM198, GRIN3B, PDGFA, CARD6, SPTSSA, MEX3B, PFDN2, CAV2, SLC25A32, MYO5B, TTC7A, TBX3, APOC1, NPTX1, PHF1, GDNF, FAM89B, ACOT4, NKX6-1, MRPS24, VKORC1, SEC14L2, FBXO32, NFKB2, H4C9, TAF13, DHRS3, EID3, PDZRN4, FADS3, LY6E, PMAIP1, MICOS10-NBL1, GATA5, CXCL8, OSCAR, LIMS4, CARD10, SMIM40, TMEM229B, ZNF222, DAGLB, CSRNP1, MATCAP2, NPTXR, CXCL1, COL4A6, CACNA1D, CDC42BPG, SLC25A37, NAGK, TIMP4, DUSP10, SERPIND1, ADTRP, NTNG2, MESP1, RAB3IL1, EPOR, FAM241A, TVP23C, IKZF3, ST8SIA2, MCEE, ADARB2, POLE4, CCDC126, EPSTI1, PLA2G4A, YPEL5, HPCAL4, CYP2B6, TRAPPC6A, FAM20C, CALHM2, GRINA, SERPINE2, NFKBIE, C1RL, WHRN, H1-0, SPOCK1, IDNK, ITGB2, NPR3, NR4A3, H2AC18, CXCL3, TTLL2, PYY, RABGEF1, BAMBI, THBD, CYP27C1, ATP8A2, BFAR, HOXA10, KCNN3, FOXF1, FBXL16, NPAS1, DEF6, HDIP1, ABCA7, LZTS3, SLC2A3, SCAMP1, PDP1, GFUS, ACHE, PHLDA3, RAMP2, DAXX, CSF1, TGFBR3L, PLK3, CCL28, NOX1, XKR4, HAGHL, PDGFB, POLD4, ZNF772, TRAF1, DACT3, CAPZA2, MAP3K10, ISG15, H2AJ, SH2D2A, ADAM8, ARHGAP4, NTRK1, TMEM86A, BMP2, KLHDC1, ADPRH, BTG2, USP36, NNMT, MTURN, ARHGEF2, LRCH2, TMEM240, TPBG, ALPK1, TEX30, LMLN, CHAC2, MRPL53, F3, PPP3R1, PLAC8, TRAPPC2B, NPR2, ADAMTS13, CATSPERD, KCTD19, PTPRR, NRG1, IL1RAPL2, LIMA1, CD70, H2AC19, FOS, ATP10D, CYP27B1, CEBPD, CHGB, VAT1, APOE, ZNF75A, SRCIN1, HES6, PTHLH, ATP2C2, NLRP3, GLMP, SLC6A8, HACD1, SLC39A4, MAFF, PERM1, MAF, GPR155, SORCS2, PGBD5, ARFGAP3, TSPAN13, C3, GTF2IRD2, WNT5A, NOL4L, ARLN, ZNF570, TMEM132A, PKP3, SLCO4A1, PLA2G7, ICAM5, HID1, ANPEP, ZNF112, STX11, MYO16, PDPN, AKNAD1, IRF7, IRAK2, HOXA3, WIPF3, TRIM47, TIMM9, RND3, SIPA1L2, NMNAT2, ARTN, CERS1, SLC4A5, GPNMB, NKAIN3, TIGIT, ZMAT1, EFNB2, B4GALNT2, ARID5A, WDR45, CRABP2, SDSL, METTL27, TMEM14C, MYH1, ICA1, FAIM2, DUSP4, SOX7, EMX2, HOMER3, CD82, DUSP8, ZNF660, NPW, MXI1, NEDD9, MATN3, GPR37, PXDC1, HRAS, MOCOS, CCM2L, RHBDF1, DORIP1, DENND1B, TMEM182, SPAG4, GLIPR2, RAB29, C17orf107, LIMK1, MSI1, TIMCC, RRAD, ATOSB, ZNF428, SLCO2A1, KRT7, KLF9, MYH2, UCHL3, PAPPA, RELB, FOXQ1, ZNF469, RPS17, MT1F, ALS2CL, LTBP1, ARL9, NGLY1, EGR2, C1QTNF1, XKRX, RIPK2, ARSD, FHL3, MROH1, JAG2, SSPN, PIK3CD, RFLNB, UCN, TNFSF13, OSGIN1, SLC25A27, AKAP17A, CYBRD1, MPLKIP, KSR1, HNRNPLL, GNG11, ENPEP, ASPHD1, TOX2, BOLA2, STAP2, ZNF217, NDUFB8, OCLN, CLIC6, ZC3H6, PIK3IP1, VNN1, MOB1B, RHCE, C9orf72, KRT4, RBKS, KRCC1, SEPSECS, SHISA2, TAGLN2, SERPINB1, TLX1, MTSS1, SYNGR2, CLDN4, WIF1, LIMD2, PDE2A, OSR2, LHX8, MT1M, DAAM1, SPHK1, TNFRSF12A, CD163L1, PPP1R7, NAT16, SHC2, LBX2, IL1A, BOLA2B, SNTB1, NFATC4, LGALS3, RPP30, CSPG4, SDCBP, SLC16A2, CLCF1, LIN7B, ROR1, CD274, PI4K2B, RUFY4, AMTN, DMRT2, KCNN4, APLF, NAP1L3, PLA2G4C, TPMT, CRISPLD2, LRIF1, CNR1, BRSK1, ECE2, NFIL3, AGTR1, CSF2RA, MEGF6, PPP2R5B, CFAP263, PLXNA4, FKBP9, CCDC91, ZNF385D, SLC17A9, DTX3, SCNN1D, RRAS, CYP26B1, INHBA, ZKSCAN7, VSTM2L, UNC5B, LRRC2, BIK, FOSB, ETFRF1, FERMT1, ARL4D, GPAA1, SP140, L1CAM, COL5A1, TNFRSF10C, SLC22A23, OPLAH, MED10, RBM24, PER1, ACSL5, SMKR1, SHISAL2B, ALOX12B, ZNF80, PRR9, ZNF836, C11orf96, MSC, ADRA1D, LRRC71, TM4SF18, RGPD5, TOM1, ZC3H12A, CDKN1C, IGFBP5, MAGED4, PCBP3, GPRC5C, H3-5, TFPI2, H3C14, IL15RA, CADM1, CA8, LGALS3BP, AKR1C3, JUP, ELOC, SYTL1, SRPX2, KAZALD1, MYH8, PDE4B, SVIP, DMKN, RTN4, DDX60L, UBE2W, KRT86, DRAXIN, H2BC26, NIPAL1, TRIOBP, P2RX4, ISLR2, TMEM156, POLR2K, HEY1, SEPTIN9, ICAM1, FZD7, RIPK1, TAFA5, PLEK2, TRIB1, SNX16, LYPLAL1, CXCL2, IL1B, GPRC5A, VAX2, CDR2L, PIWIL4, BICDL1, RAET1E, SYT12, NAV2, ESPN, HMGCL, VPS37A, ZCCHC24, H1-2, SNAI1, RGS20, KCTD5, TRPC1, PLIN2, SEMA3B, BPHL, VAMP5, ZBED11, RAMP1, CLDN1, ERLEC1, EGFLAM, BCL3, SLC39A8, MACROD1, SECTM1, CSF3, RALGPS2, RLN2, FES, SNED1, HSCB, PGM2L1, NCAN, CALB2, SGK1, CLDN3, GPAT3, RASL10B, COLGALT2, PTPN22, IGFBP7, ANKRD24, TSC22D1, MAOA, CGB5, CYTH1, NACAD, FSHR, ACAP1, BLVRB, ACE, YWHAZ, PTPRN, GIPR, LPXN, EMC9, DTX3L, MMP17, NHS, ANAPC16, COL22A1, SELENOM, MYH13, HLA-C, PRRX2, LIMS1, BET1, SYNC, CERS5, VSIR, ZNF320, PLEKHN1, SERPINB6, GAL, NOXA1, MEDAG, GRIN2D, IER3IP1, SMOX, HIGD1A, TMEM158, CTBS, C1orf56, DEK, NOX3, COL1A2, CISD2, HES4, CCR10, NELFE, KCNK6, NPPC, CCDC71L, VAX1, NBL1, EIF6, H4C12, CNTNAP1, SLC16A6, EMID1, RNF128, DTX4, PRSS3, CTSS, QPCT, H2AC25, GDPD1, TM4SF19, ACYP2, RIMS2, ZCWPW2, SP9, PLPP4, DYNLT3, SYT6, PRKCD, SLC5A10, GULP1, ZNF569, ZNF268, RGS16, TSPYL5, ADORA2B, MDK, LYPD1, PKIB, HOXA9, CDKN1A, RTL8A, NECAB2, BHLHA15, COXFA4L3, CITED2, UPP1, SNCA, PTGS2, IFI16, TFAP2C, TGIF1, RGPD6, ABCC3, NAGS, ABCB4, TP53INP1, CEBPZOS, FBXO27, ANGPTL4, SCAND1, FIBCD1, UCN2, YAF2, PDE10A, TFEB, CEBPA, FOXRED2, TGFBI, KRT34, DNAAF10, PSD4, GADD45G, H2BC12, ALDH1A3, COL7A1, SP110, HES7, MDGA1, PDE4C, H3C6, SLC37A2, TRPV3, AREG, PBDC1, FBXO4, WNT11, HECW2, CEMIP, TPD52, TLL2, KIF26B, LTBP3, DMRTA1, TRNP1, NQO2, PSMG4, TMEM255B, FAM216A, HSD17B14, EBI3, LAMA3, SHARPIN, SMIM45, NFKBIA, NADK2, IER3, FAIM, CARMIL2, TMEM64, SCX, TNFAIP3, CDRT4, DBX1, KCNG1, S100A11, BCAS4, DNAJB2, ACSM4, ANKRD31, ARF4, CYTH4, TMEM63C, RHOU, DNAJC12, CRY2, DDAH2, PIP5KL1, YIPF4, SAT1

Column: CAM4-12-8452-s004.xlsx-Venny-421_in_Cis_KO_down_and_Cis_WT_down
Caption: (Cis_KO_up) and 1348 downregulated genes (Cis_KO_down) in Cis_KO compared with KO (Figure 5C,D; Table **S2**)  Table S2  Click here for additional data file
Genes (383): WNT9A, GLI1, GFPT1, DUSP1, ATXN1, SAMD11, UTP23, PTPRM, VEGFA, KRT79, ZNF461, SARNP, TM6SF1, PPP1R15A, ADAMTS17, CREB5, ATP6V1B2, MOSPD1, EPHA5, ZNF711, SGPP1, BSN, PLXNC1, NR1D1, EPAS1, RHOB, VGLL3, GEM, RUNX1T1, HEY2, MYPN, LTO1, NATD1, ADM, GREM1, ZNF550, KLF5, SLC1A5, H2BC21, H2AC11, THAP5, H2BC8, ARID5B, SOX30, TNC, HEATR4, ALDH1L2, LHFPL2, BMPER, PEA15, PAX5, FST, TXNIP, REELD1, H4C15, ID4, ZBTB8A, TINCR, IL6ST, HKDC1, EIF5A2, PXK, ZNF548, SLC35A3, MYBL1, PHF24, PIPOX, SOCS3, MTHFD2, PSAT1, TBC1D12, AJUBA, SARS1, SLC7A5, MAFG, SNAI2, IL6, ERFE, AVPI1, CEBPG, DHRS2, PCGF5, IGFBP1, COL19A1, MXD1, SUSD6, OR2B6, INKA2, SERPINB2, GTPBP10, TAPT1, EYA4, SLC1A4, ADPRHL1, MEGF11, CADPS, GFOD1, RAB27B, KRT81, SQSTM1, MMP24, USP53, PGR, IRF1, SEMA3C, CYP4V2, LGI4, ZHX2, PID1, ZBTB10, ZFYVE28, AMIGO2, LPL, RAD1, PCK2, GSTO2, ANGPT4, CEBPB, RASSF1, TXNL4B, ZNF536, CYP1A1, ZNF529, GATA6, CDK15, SLCO5A1, ABCB1, GFI1, ZNF773, KCNQ3, CCDC68, MYC, NGFR, TRIM36, SCN3B, ZNF485, IL6R, BDNF, MMP3, DLK2, FOSL2, CCND2, EXPH5, IQCN, AHR, IER5, SLC4A4, TMED5, TNRC6C, EPHB2, GJA3, STC2, TRIM67, FGFR3, FGF2, NKX1-2, H4C14, TSC22D3, HMOX1, HHIPL2, GCH1, ZBED8L, LZTS1, INHBE, EDIL3, EMX1, CGAS, PARM1, RASGRP3, WDSUB1, ZNF134, CITED1, PDE4D, TGFB2, GCNT4, GAS2, TIPARP, CDC14A, CACNA1C, GAN, SPX, MBNL3, CABLES1, SAMD4A, TMEM38B, RBM20, LONRF3, MAFK, GABARAPL1, EXOC6B, SMAD7, VIP, RNF125, HRK, MBNL2, KLF10, PCSK6, CGB8, SLC9C1, DLX2, ZNF718, TMEM47, ECM2, ZNF419, KCNG3, SMPD3, ADAM12, DDIT3, LURAP1L, UBL4B, NEDD4L, SIX4, FOXO3, SLC41A2, ABCA10, GALNT3, MAFB, SNAPC1, NKX3-1, C19orf38, MAB21L3, H2BC5, GNAI1, TNFRSF9, CREBRF, MFNG, CYP1B1, CDC42EP1, ATF3, IRS2, FRAS1, ZNF567, SINHCAF, KIF1A, SPOCK2, VDR, ALPK2, SHBG, SLC7A3, VLDLR, NUPR1, H2BC4, KLF4, KCTD16, APOLD1, H2AC13, NTN4, SEMA5A, ALOXE3, TMEM71, SDK2, C5orf34, NCOA7, PSPH, SRGAP3, KCNJ14, ABTB2, SLC9D1, OGFRL1, H3C10, ELAPOR1, NFXL1, LMBRD2, ARRDC4, PHF21B, H4C8, SLC44A5, SOD2, KCNK15, NOTCH1, PER2, DNER, H2BC18, SERTAD2, RASGRF2, ANKRD29, AP3B2, SLC6A9, SHISAL1, IL17D, PGPEP1, ZNF566, THRB, PTPRO, MYO15B, SIX1, CPEB2, CTH, H2AC6, BMPR1B, EFCAB12, IL11, TUFT1, OGFOD1, PRDM16, H2BC15, MAP1LC3B, ARHGAP9, LGR6, GDF15, BTK, CEACAM19, IGDCC4, ZC3H12C, XBP1, ABCG1, FAM24B, SLC22A15, NR1D2, ZNF670, IL24, BIRC3, CSGALNACT2, PAPPA2, POLR1H, DNAJB9, CHMP4C, TMTC1, ZNF620, NANOS1, CLIC4, CCDC169, FSTL3, TMEM267, ASIC4, FOXN2, DIRAS1, ZC3H8, SLC3A2, ASNS, ULBP1, PLPP3, SGMS2, KLHL29, SOX21, C3orf80, ADGRG4, NFKBIB, PIM1, NIPAL2, GRM4, HDAC9, PRKCE, PCDH1, TGFA, LRP11, NPC1, C6orf141, CALCB, DNAH12, TEF, GOLT1B, ELFN2, PYCR1, CNKSR1, KRT80, MKX, GLIS1, TSLP, LMO4, SMIM14, SP8, CHRM4, PLD6, MYB, DNAI4, GTF2IRD2B, ADM2, ID2, AQP3, PAIP2B, SIRT1, SGK3, NAMPT, ZNF274, OLIG2, OSTM1, ABCG2, PROX1, ZIC2, MBP, KLF15, RUNX2

Column: CAM4-12-8452-s004.xlsx-Venny-694_in_Cis_WT_down
Caption: (Cis_KO_up) and 1348 downregulated genes (Cis_KO_down) in Cis_KO compared with KO (Figure 5C,D; Table **S2**)  Table S2  Click here for additional data file
Genes (623): MED12L, ALCAM, ARHGAP26, USP44, EDARADD, RNF169, ZNF622, KITLG, KICS2, FAAH, DDR2, TBX18, UBIAD1, AKAP5, CAPN13, RAE1, MIS12, ZNF281, BRAP, CPO, PRKAA2, CAPN7, EP300, RGPD8, ZNF549, PCLO, AGO3, SMCHD1, EEA1, GABPB2, NIPAL3, NAT8, QKI, GPT2, C1QTNF9B, DRGX, GARRE1, PSG9, ZNF704, ZNF521, SPNS2, ILDR2, WFIKKN1, PHOSPHO2-KLHL23, LEAP2, PKDREJ, ATL3, ZNF141, ODC1, SP4, COXFA4L2, HOXD10, KDM7A, OVOL2, MAP3K1, EIF1B, CASS4, SERPINE3, ZNF780B, PROK2, CEP120, TPH1, NBEAL1, SMIM13, ASS1, PKD1, PRKAB2, EPB41L5, VSX1, OSBP, KLHL23, FAR1, UHRF1, ATAD2, ZNF280C, BRCA2, JMJD1C, ZDHHC11, RSPO2, MFAP4, HSPA13, CHIC1, DHX33, SYDE2, HS3ST3B1, ZNF468, BLTP3A, MBLAC2, ZNF486, COL20A1, ZNF749, N4BP2, GPR35, ZMYND11, CCNE2, EDEM3, AFF2, CLSPN, ARFGEF2, PRKDC, TLR6, ARHGAP42, ZBTB11, GZMM, TF, ZNF852, KLHL30, STRIP2, ZBTB43, PRMT3, CEP350, ADCY9, PHOSPHO2, TAF4B, TBC1D10C, ZNF143, HARBI1, INSYN2B, QSER1, ZFHX4, MFSD6, PNRC2, HIF1A, ZNF791, BCAT1, MCTP1, DGKH, ASB18, H2BC17, SLFNL1, SLC31A1, STKLD1, DPY19L2, DST, BRPF3, DLL4, SYNJ1, MGME1, PLAC8L1, MSANTD1, SCAND3, KLK14, KLF7, HCFC2, BCL2L11, PTGFR, BBS10, NPIPB6, INSM2, AMMECR1, ACP4, FCGBP, MED13L, TRIO, STRC, POLR2A, TRIM23, FOXO1, CNPY3-GNMT, RUNDC3B, XRCC2, ZNF136, STX3, TTI2, LNX2, C13orf46, LYSMD3, PHC3, TRPS1, NSUN3, ZNF778, ZNF845, TRPC3, DNHD1, ZNF484, GPR63, PLAG1, SEZ6L, LMTK2, FAM76B, ZXDB, SLC38A1, RYR3, EGFR, PTCH1, REL, LRP1B, GRIP1, DKK2, ZBTB40, FAT4, COBLL1, ZNF35, ZFAND3, INTS7, TMEM140, TRIM25, MTARC1, CLK1, MRPS25, NPC1L1, ATP2B1, FGF9, ARID4B, ANKFN1, PPTC7, PDPK1, ZCCHC14, CENPQ, SACK1B, FNIP1, AOC3, CPT1A, ATOH8, GDAP1L1, KCNG2, CREBBP, KRABD5, TMEM245, VPS13B, GALNT13, MITF, COL4A4, FICD, NR3C1, HIVEP2, PEX5L, USP49, SYPL2, GZF1, ANO9, CHD1, FOXO3B, REEP1, CLDN15, SH3GL2, ZNF804A, CEP152, CCDC174, SLC6A19, RASEF, LRP2, ELOVL2, KIF21A, RFWD3, ORC6, ZEB2, FOXP1, HCN4, ITPR3, PCDH11X, MGAT4A, HERPUD1, PTCHD1, STON2, LIN52, NCOA1, FLRT2, RPS6KA5, KBTBD8, SLC7A1, FAM13B, TBX4, RMC1, DCP1A, P2RX2, TAS2R5, CFAP100, REST, CNKSR3, TBC1D23, ZHX1, CLSTN2, AOC2, KIF17, FILIP1L, TMEM217, HHIP, INSC, C5AR1, UNC5CL, ZNF331, SLC1A3, VXN, FIGN, SVEP1, FOXJ2, PYGO1, PELI2, SOX15, RBL1, GPX8, B3GALNT2, PLXDC2, NCR3LG1, DLC1, USP31, TYW5, SELENOI, AHCYL2, ZDBF2, SMCR8, PLRG1, SLC13A3, SLC1A2, CCDC163, MIOX, RASAL2, BTAF1, ASXL2, PPP2R5A, KIAA1614, ATXN7, TTBK2, SLIT2, ZKSCAN8, UTRN, RC3H2, ADGRG6, ARMCX3, FLNC, IL16, NBEA, SLFN12L, UTP25, MKLN1, CPEB3, EIF2AK3, ANKRD12, PPP1R15B, SLC38A2, SCN8A, PLCXD2, NXPH2, RO60, MIER3, ANKRD1, XYLT1, SEMA6D, HTR7, KMT2A, CRYBG3, PTER, FANCM, E2F2, ARAP2, ZNF354B, TLCD4, MSX2, ZNF425, CHAC1, SCN11A, TMEM154, CNTN4, PPM1L, NOCT, USP37, SPON1, LNPEP, DRC2, HAUS2, DIAPH2, ZNF736, MID1, SHOC2, PHLDB2, TOPORS, SYNE1, MAN2A2, CDKL3, MTSS2, POTEF, UTP14C, GLRB, NPAT, ADGRV1, SETD7, RAB8B, ERCC4, NEXN, ZBTB1, ESPNL, LTN1, RPAP2, TET3, ZNF616, RCN1, PAN2, PPP1R14C, DGKE, DDX21, ZNF721, MGA, KLHL11, PLIN4, ST8SIA6, TMPRSS9, FOXA1, TUBE1, SNX30, TBX20, MTDH, SERAC1, SLC7A2, KMT2C, ZNF619, ADAMTS1, TMEM268, CD101, GLI3, ELF1, H2BC11, BRAF, FAM169A, SLU7, SPTY2D1, ZNF124, ZDHHC21, BEST1, OPHN1, TOP3A, SLC30A1, WDR36, PPARA, LIN54, DUSP26, HDAC4, CDC25A, OVGP1, ONECUT2, YJEFN3, FAM194C, KSR2, SBSN, RASGRP1, NAP1L2, ZNF460, HS6ST3, SPAG9, TYRP1, LOX, KLHL28, SLC33A1, PTPN13, ZNF551, TMEM38A, AKAP9, CHRM3, PSG4, RIF1, SRFBP1, CYP2E1, RFXAP, CDC42BPA, CFAP251, ZNF644, FAM209A, PSG5, ZNF483, HSPA4L, DNAAF1, ZDHHC22, ITPRIP, ZNF841, SLFN5, SNCAIP, PDE3B, PCDH9, ZFP69B, DCUN1D2, DMXL1, LPAR1, PLSCR4, ESRP1, FNDC3B, HIVEP1, UBR3, SLF2, LIN28B, TULP4, FZD5, LDB3, DNAH1, MET, CNBP, SIK2, AIRIM, KLHL15, ATP6V0A2, DENND5B, SAP30L, RELN, TLE1, ZNF770, XPO4, TAF3, QRICH2, KCNH1, RAB39B, ZC3H12B, SYT14, BRF2, KCNB1, TRIM33, FOXN3, ANKRD33B, ZBTB41, KCNT2, SLC10A5, VWA5B2, SLC10A7, IGSF9B, SLC39A14, C5orf24, TMEM170A, WNK3, S1PR1, NFAT5, S100P, TMEM236, RPA2, HERC1, NPM2, HUNK, TMEM269, WRN, ALG11, GNG13, STXBP5L, SATB2, LCOR, ZBTB6, FBXL3, PHLPP2, MRGPRD, VCPIP1, TRMT9B, ADAMTS5, KCNC1, ZNF776, LGR5, JMY, TMPPE, SPIRE1, TAS2R4, NEGR1, POMK, GRIN2C, CCDC50, ZCCHC8, KHDC4, ZNF417, PDIK1L, ADAMTSL1, ZNF264, URB2, ARL14EP, UBAP2, PPM1E, CD74, RAD50, SOCS4, ARHGAP20, RPRM, ZNF367, PRNP, AHNAK, ERN1, DUSP16, CASZ1, S100PBP, ST6GALNAC3, REPS2, KIT, DENND4C, GAL3ST1, CELSR3, FUT3, MYOCD, CLIP1, UFM1, SMAD9, BEND7, SDE2, SLC9A2, AK9, NKPD1, SIGLEC1, CILP2, PCF11, ZBTB7C, GUCY1A2, THSD7A, MR1, ZNF14, LEMD3, ZBED6, POLR3D, SCML2, ASH1L, SPEN, EPB41, GNMT, ABL2, BACE1, MYCBP2, PUM1, UBN2, DOCK3, NR2C2, SLC7A11, NEB, GRHL1, ADH6, TOLLIP, ZBTB21, PM20D2, GLT8D2, MFAP3, HYCC2, ZBTB20, ABCC2, FOXD3
